Gene lists read by software from the paper's tables and supplementary files (Rummagene). Names were converted to human gene symbols, whatever the organism studied; row order is not kept.

Genes (27): MGP NPTX1 NR1H2 NSD1 P2RY2 PAX2 PDCD6 PLPP1 POLR2I PRKRA PRSS2 PTGDS PTK6 PTPRD RELA RNF4 SEMA3B SHOX SLC1A2 SMARCD2 SMARCE1 SP4 TCF7L2 TNFSF12 TOR1B WNK3 ZWINT
Column: pone.0123047.s004.xlsx-Table_S3_C5_BP_trt_5_-_trt_0-Unnamed_482
Caption: Romer Biological Process gene set analysis comparing 5 mg/kg morphine (trt5) to control (trt0).(XLSX)  Click here for additional data file

Genes (26): HACD1 MKKS NPY NR1I2 NUFIP1 P2RY4 PAX3 PDCD7 POLR2J PPARGC1B PRTN3 PTPRE PTTG1IP RERG RORB SEMA4D SHOX2 SLC1A3 SMARCD3 SNAI2 SPI1 TCFL5 THAP12 TNFSF13 TP53 WNK4
Column: pone.0123047.s004.xlsx-Table_S3_C5_BP_trt_5_-_trt_0-Unnamed_483
Caption: Romer Biological Process gene set analysis comparing 5 mg/kg morphine (trt5) to control (trt0).(XLSX)  Click here for additional data file

Genes (26): MRTFB NR2C2 NRBP1 NUP62 P2RY6 PAX5 PDF POLR2K PPM1A PROC PRUNE2 PTPN12 PTPRH RAB13 RFX3 RPL6 SEMA4F SHROOM2 SLC1A6 SMARCE1 SNAPC2 SPIB TEAD4 TNFSF13B TP53I11 WWP1
Column: pone.0123047.s004.xlsx-Table_S3_C5_BP_trt_5_-_trt_0-Unnamed_484
Caption: Romer Biological Process gene set analysis comparing 5 mg/kg morphine (trt5) to control (trt0).(XLSX)  Click here for additional data file

Genes (25): MAP3K20 MKX NR2F2 NUDT4 ORC2 PARD3 PAX8 PDGFA POLR2L PPP1R17 PROK2 PSMG4 PTPN13 PTPRJ RAB14 RHOB RPS6KA4 SERPINB2 SHROOM4 SLC67A1 SNAI2 SNAPC3 SQSTM1 TFAM TNFSF15
Column: pone.0123047.s004.xlsx-Table_S3_C5_BP_trt_5_-_trt_0-Unnamed_485
Caption: Romer Biological Process gene set analysis comparing 5 mg/kg morphine (trt5) to control (trt0).(XLSX)  Click here for additional data file

Genes (25): MLF1 NR5A1 NUP107 OXER1 PBX1 PDC PDPN POLR3C PPP5C PSEN1 PTEN PTPN14 PTPRM RAB1A RHOH RPS6KA5 SERPINB9 SIRT2 SLC26A3 SNAPC2 SNAPC4 SRCAP TFAP2A TNFSF4 TP73
Column: pone.0123047.s004.xlsx-Table_S3_C5_BP_trt_5_-_trt_0-Unnamed_486
Caption: Romer Biological Process gene set analysis comparing 5 mg/kg morphine (trt5) to control (trt0).(XLSX)  Click here for additional data file

Genes (25): KMT2A NR6A1 NUP133 PA2G4 PBX3 PDGFA PGF POLR3G PPT1 PTCH1 PTH PTPN18 PTPRN2 RAB22A RIPPLY1 RREB1 SERPINF1 SIX1 SLC26A4 SNAPC3 SNAPC5 SREBF1 TFAP2B TNFSF8 TPST1
Column: pone.0123047.s004.xlsx-Table_S3_C5_BP_trt_5_-_trt_0-Unnamed_487
Caption: Romer Biological Process gene set analysis comparing 5 mg/kg morphine (trt5) to control (trt0).(XLSX)  Click here for additional data file

Genes (25): MMP9 NRF1 NUP160 PABPC1 PBX4 PDGFRA PHF5A POLR3H PRDX4 PTEN PTHLH PTPN2 PTPRO RAB26 RND1 RSF1 SFN SIX3 SLC26A5 SNAPC4 SNF8 SREBF2 TFAP2C TNFSF9 TREX2
Column: pone.0123047.s004.xlsx-Table_S3_C5_BP_trt_5_-_trt_0-Unnamed_488
Caption: Romer Biological Process gene set analysis comparing 5 mg/kg morphine (trt5) to control (trt0).(XLSX)  Click here for additional data file

Genes (25): MOBP NRG1 NUP205 PAIP1 PCBD2 PDPK1 PIGA POLR3K PRKACB PTHLH PTK2B PTPN21 PTPRR RAB2A RNF7 RUNX1 SFRP1 SIX6 SLC5A7 SNAPC5 SNW1 SRPK1 TFAP4 TOB1 TRIAP1
Column: pone.0123047.s004.xlsx-Table_S3_C5_BP_trt_5_-_trt_0-Unnamed_489
Caption: Romer Biological Process gene set analysis comparing 5 mg/kg morphine (trt5) to control (trt0).(XLSX)  Click here for additional data file

Genes (25): MOG NRIP1 NUP214 PAIP2 PEG10 PEX14 PIGY POLRMT PRKAG3 PTN PTPN22 PTPRC PTPRT RAB35 RPRM RUNX2 SFRP5 SLC6A1 SLIT1 SNF8 SOD2 SRSF10 TFCP2 TOB2 TRPV4
Column: pone.0123047.s004.xlsx-Table_S3_C5_BP_trt_5_-_trt_0-Unnamed_490
Caption: Romer Biological Process gene set analysis comparing 5 mg/kg morphine (trt5) to control (trt0).(XLSX)  Click here for additional data file

Genes (25): DDI2 MPPED2 NSD1 NUP98 PAIP2B PF4 PFDN5 PLAGL1 POU1F1 PRKAR1A PTPN3 PTPRC PTPRU QSOX1 RAB3A RUVBL1 SGPL1 SLC6A2 SLIT2 SNW1 SOX12 SRSF12 TFDP1 TP53 TXNRD2
Column: pone.0123047.s004.xlsx-Table_S3_C5_BP_trt_5_-_trt_0-Unnamed_491
Caption: Romer Biological Process gene set analysis comparing 5 mg/kg morphine (trt5) to control (trt0).(XLSX)  Click here for additional data file

Genes (25): MRAS NUFIP1 NUP42 PATZ1 PHF12 PICK1 PLEKHG5 POU2AF1 PRKAR2A PTPN4 PTPRZ1 PYCARD RAB3GAP2 RAC1 RSF1 RXRA SH3GLB1 SLC6A4 SMN1 SOD2 SOX18 STAT2 TGFB1 TP53I11 UBE2A
Column: pone.0123047.s004.xlsx-Table_S3_C5_BP_trt_5_-_trt_0-Unnamed_492
Caption: Romer Biological Process gene set analysis comparing 5 mg/kg morphine (trt5) to control (trt0).(XLSX)  Click here for additional data file

Genes (25): MSI1 NUP62 NUSAP1 PAWR PHF21A PIK3CB PLG POU2F1 PRKAR2B PTPN5 PXK RAB5A RAC1 RAD17 RTKN RYBP SHH SLC6A5 SMAD2 SOX12 SOX21 STAT3 TGFBR1 TPX2 UBE2B
Column: pone.0123047.s004.xlsx-Table_S3_C5_BP_trt_5_-_trt_0-Unnamed_493
Caption: Romer Biological Process gene set analysis comparing 5 mg/kg morphine (trt5) to control (trt0).(XLSX)  Click here for additional data file

Genes (24): MSTN ORC2 PAX8 PHF5A PIK3CG PLK2 POU2F2 PRKD3 PTPN6 QPCT RAB7A RAD51 RAD9A RTN4 SAMD4A SIAH1 SLC6A8 SMARCA1 SOX18 SOX30 STK36 TGFBRAP1 TRAIP UBE2N
Column: pone.0123047.s004.xlsx-Table_S3_C5_BP_trt_5_-_trt_0-Unnamed_494
Caption: Romer Biological Process gene set analysis comparing 5 mg/kg morphine (trt5) to control (trt0).(XLSX)  Click here for additional data file

Genes (25): MSX1 OPA1 OXER1 PBX1 PIK3R1 PIR PMAIP1 POU2F3 PROK2 PTPN7 QSOX1 RABEP1 RARRES1 RASGRP4 RUNX2 SAP18 SIVA1 SLC8A1 SMTN SOX21 SOX5 SUB1 TGIF1 TRIB1 UBE2V1
Column: pone.0123047.s004.xlsx-Table_S3_C5_BP_trt_5_-_trt_0-Unnamed_495
Caption: Romer Biological Process gene set analysis comparing 5 mg/kg morphine (trt5) to control (trt0).(XLSX)  Click here for additional data file

Genes (25): MSX2 OPTN PA2G4 PBX3 PIK3R3 PITX2 PLAAT4 PML POU4F1 PSEN2 PTPN9 RABEPK RABGGTA RBM14 RUNX3 SCAP SLIT1 SLIT2 SMURF1 SOX30 SP1 SUDS3 THRAP3 TRIM27 UBE2V2
Column: pone.0123047.s004.xlsx-Table_S3_C5_BP_trt_5_-_trt_0-Unnamed_496
Caption: Romer Biological Process gene set analysis comparing 5 mg/kg morphine (trt5) to control (trt0).(XLSX)  Click here for additional data file

Genes (25): MTM1 ORAI1 PABPC1 PBX4 PIP4K2B PLAGL1 POU3F2 POU4F2 PTAFR PTPRB RAC1 RAF1 RASA1 REG1A RYBP SCRT1 SLIT2 SLMAP SNAI2 SOX5 SP100 SUFU TIAL1 TSC1 UBR5
Column: pone.0123047.s004.xlsx-Table_S3_C5_BP_trt_5_-_trt_0-Unnamed_497
Caption: Romer Biological Process gene set analysis comparing 5 mg/kg morphine (trt5) to control (trt0).(XLSX)  Click here for additional data file

Genes (25): MUSK OSM PAIP1 PCBD2 PLCB2 PMF1 POU5F1 PPARA PTEN PTPRC RAE1 RASSF1 RBM14 REL S100A11 SEPSECS SMAD3 SMPX SNRK SP1 SP2 SUMO1 TIMELESS TSHR UNG
Column: pone.0123047.s004.xlsx-Table_S3_C5_BP_trt_5_-_trt_0-Unnamed_498
Caption: Romer Biological Process gene set analysis comparing 5 mg/kg morphine (trt5) to control (trt0).(XLSX)  Click here for additional data file

Genes (25): MYBPC3 P2RX1 PAIP2 PCGF6 PLCE1 POLR1C POU6F2 PPARG PTGER4 PTPRD RALBP1 RB1 RELA RET SCG2 SFTPD SMARCA1 SMTN SOCS5 SP100 SP3 SUPT3H TLE1 TSPAN31 UPF1
Column: pone.0123047.s004.xlsx-Table_S3_C5_BP_trt_5_-_trt_0-Unnamed_499
Caption: Romer Biological Process gene set analysis comparing 5 mg/kg morphine (trt5) to control (trt0).(XLSX)  Click here for additional data file

Genes (25): MYEF2 PACSIN3 PAIP2B PDCD4 PLPP1 POLR1E PPARA PPARGC1A PTGIR PTPRE RAMP2 RBBP4 RGMB RIPK3 SCIN SIGIRR SMNDC1 SNAPIN SOD1 SP2 SP4 SUPT4H1 TMF1 TSPO UVRAG
Column: pone.0123047.s004.xlsx-Table_S3_C5_BP_trt_5_-_trt_0-Unnamed_500
Caption: Romer Biological Process gene set analysis comparing 5 mg/kg morphine (trt5) to control (trt0).(XLSX)  Click here for additional data file

Genes (24): MYF5 NHERF4 PAFAH1B1 PATZ1 POLR2B PPARD PPARGC1B PTH1R PTPRH RAMP3 RBFOX2 RHOA RIPK4 SEMA4D SIN3A SNCA SNCAIP SOX15 SP3 SPI1 SUPT5H TNF TSPY1 VAPB
Column: pone.0123047.s004.xlsx-Table_S3_C5_BP_trt_5_-_trt_0-Unnamed_501
Caption: Romer Biological Process gene set analysis comparing 5 mg/kg morphine (trt5) to control (trt0).(XLSX)  Click here for additional data file

Genes (25): MYF6 PAWR PDIA3 PER1 POLR2C PPARG PPM1A PREX2 PTHLH PTPRJ RANBP2 RBPJ RHOC RNF11 SERPINB2 SIRT1 SNTA1 SOCS2 SP4 SPARC SPIB TADA3 TNFRSF1A TTK VCP
Column: pone.0123047.s004.xlsx-Table_S3_C5_BP_trt_5_-_trt_0-Unnamed_502
Caption: Romer Biological Process gene set analysis comparing 5 mg/kg morphine (trt5) to control (trt0).(XLSX)  Click here for additional data file

Genes (25): HACD3 MYH11 PAX8 PDIA4 PEX14 POLR2D PPARGC1A PPP1R13B PRKACB PTPRM RELA RER1 RHOG RNF139 SERPINB9 SIRT2 SNTB1 SOCS3 SPEG SPI1 SQSTM1 TAF1L TNP1 TUSC2 VEGFA
Column: pone.0123047.s004.xlsx-Table_S3_C5_BP_trt_5_-_trt_0-Unnamed_503
Caption: Romer Biological Process gene set analysis comparing 5 mg/kg morphine (trt5) to control (trt0).(XLSX)  Click here for additional data file

Genes (24): MYH3 PBX1 PDLIM7 PFDN5 POLR2E PPARGC1B PPP2CA PRKD3 PTPRN2 RAB6C RERE RERG RIPK1 RNF14 SERTAD2 SIRT4 SOD1 SPHK1 SPIB SRCAP TAF6L TP53 TXN VPS45
Column: pone.0123047.s004.xlsx-Table_S3_C5_BP_trt_5_-_trt_0-Unnamed_504
Caption: Romer Biological Process gene set analysis comparing 5 mg/kg morphine (trt5) to control (trt0).(XLSX)  Click here for additional data file

Genes (24): MYH6 PBX3 PDPN PFKL POLR2F PPP2R1A PRL PTPRO RAC1 RFX3 RHAG RIPK2 RNF144B SERTAD3 SIRT5 SON SORD SPI1 SQSTM1 SREBF1 TAF8 TP63 UBE2V2 VWF
Column: pone.0123047.s004.xlsx-Table_S3_C5_BP_trt_5_-_trt_0-Unnamed_505
Caption: Romer Biological Process gene set analysis comparing 5 mg/kg morphine (trt5) to control (trt0).(XLSX)  Click here for additional data file

Genes (25): MYH7 PBX4 PEA15 PFKM POLR2G PPIE PRLHR PTPA PTPRR RAD1 RHCG RHOB RIPK3 RNF217 SESN1 SLA2 SPAG6 SPHK1 SPINK5 SRCAP SREBF2 TARBP1 TP73 UBR5 WAS
Column: pone.0123047.s004.xlsx-Table_S3_C5_BP_trt_5_-_trt_0-Unnamed_506
Caption: Romer Biological Process gene set analysis comparing 5 mg/kg morphine (trt5) to control (trt0).(XLSX)  Click here for additional data file

Genes (24): MYH9 PCBD2 PEX1 PHB1 POLR2I PPP5C PRLR PTPRT RAD17 RHOB RHOH RNF7 ROCK1 SET SLC2A4RG SPATA4 SPP2 SREBF1 SRI STAT1 TARBP2 TRAK1 UHRF1 WRNIP1
Column: pone.0123047.s004.xlsx-Table_S3_C5_BP_trt_5_-_trt_0-Unnamed_507
Caption: Romer Biological Process gene set analysis comparing 5 mg/kg morphine (trt5) to control (trt0).(XLSX)  Click here for additional data file

Genes (25): MYL6 PCGF6 PEX10 PHF12 POLR2J PPT1 PQBP1 PRMT1 PTPRU RAD9A RHOT1 RIPPLY1 ROBO1 ROCK2 SFRP1 SLC50A1 SPHK1 SPRR1A SREBF2 SSPN STAT2 TBX10 TRAPPC2 UHRF2 XAB2
Column: pone.0123047.s004.xlsx-Table_S3_C5_BP_trt_5_-_trt_0-Unnamed_508
Caption: Romer Biological Process gene set analysis comparing 5 mg/kg morphine (trt5) to control (trt0).(XLSX)  Click here for additional data file

Genes (25): MYL6B PDCD4 PEX12 PHF21A POLR2K PRDM1 PRG3 PSEN1 PTPRZ1 RALBP1 RHOT2 RND1 ROBO2 RPN1 SFTPD SMAD2 SPON2 SPRR1B SST STAT1 STAT3 TBX19 TRERF1 UMOD XCR1
Column: pone.0123047.s004.xlsx-Table_S3_C5_BP_trt_5_-_trt_0-Unnamed_509
Caption: Romer Biological Process gene set analysis comparing 5 mg/kg morphine (trt5) to control (trt0).(XLSX)  Click here for additional data file

Genes (25): MYLIP NHERF4 PEX13 PHF5A POLR2L PRDM4 PRKCA PSEN2 PXK RASGRP1 RIMS1 RNF7 RORB RPN2 SH3GLB1 SMAD3 SPRY2 SRA1 STAT2 STBD1 SUB1 TBX2 TRIM22 USP8 XPC
Column: pone.0123047.s004.xlsx-Table_S3_C5_BP_trt_5_-_trt_0-Unnamed_510
Caption: Romer Biological Process gene set analysis comparing 5 mg/kg morphine (trt5) to control (trt0).(XLSX)  Click here for additional data file

Genes (25): MYO16 PER1 PEX14 PIAS4 POLR3C PRDX3 PRKCE PSENEN QPCT RASGRP4 RPAIN RPL17 RPRM RPS6KA4 SHH SMAD4 SRD5A2 SRGN STAT3 STRN4 SUFU TBX21 TRIM27 UTP20 XRCC2
Column: pone.0123047.s004.xlsx-Table_S3_C5_BP_trt_5_-_trt_0-Unnamed_511
Caption: Romer Biological Process gene set analysis comparing 5 mg/kg morphine (trt5) to control (trt0).(XLSX)  Click here for additional data file

Genes (25): DDI2 MYOD1 PEX14 PEX16 PIF1 POLR3G PREB PRKCG PTAFR QSOX1 RASL10A RPGR RPS19 RPS6KA5 SIGIRR SMARCA1 SRGN SST STX1B SUB1 SUPT16H TBX22 TRIM28 VEGFA XRCC3
Column: pone.0123047.s004.xlsx-Table_S3_C5_BP_trt_5_-_trt_0-Unnamed_512
Caption: Romer Biological Process gene set analysis comparing 5 mg/kg morphine (trt5) to control (trt0).(XLSX)  Click here for additional data file

Genes (25): MYOZ1 PEX19 PFDN5 PITX2 POLR3H PRKAR1A PROK2 PTCH1 RABGGTA RASSF1 RPH3AL RPS3A RSF1 SAE1 SIN3A SMARCA2 SRI SSTR3 SUFU SUPT3H SYN1 TBX3 TSC22D3 VEGFB XRCC4
Column: pone.0123047.s004.xlsx-Table_S3_C5_BP_trt_5_-_trt_0-Unnamed_513
Caption: Romer Biological Process gene set analysis comparing 5 mg/kg morphine (trt5) to control (trt0).(XLSX)  Click here for additional data file

Genes (24): PEX26 PFKL PLAGL1 POLR3K PRKCQ PRPF6 PTGER1 RAF1 RBFOX2 RPL11 RRAGA RTKN SBF1 SIRPG SMARCA5 STAB1 STAT1 SUPT16H SUPT4H1 SYN2 TBX5 TSSK4 VHL XRCC6
Column: pone.0123047.s004.xlsx-Table_S3_C5_BP_trt_5_-_trt_0-Unnamed_514
Caption: Romer Biological Process gene set analysis comparing 5 mg/kg morphine (trt5) to control (trt0).(XLSX)  Click here for additional data file

Genes (25): ATP23 NAB2 PEX3 PFKM PML POLRMT PRPF6 PRSS2 PTGER2 RBM14 REL RPS19 RSF1 RTN4 SCG5 SIRT1 SMARCAL1 STATH STK17A SUPT3H SUPT5H SYN3 TCEAL1 TWIST1 VIP
Column: pone.0123047.s004.xlsx-Table_S3_C5_BP_trt_5_-_trt_0-Unnamed_515
Caption: Romer Biological Process gene set analysis comparing 5 mg/kg morphine (trt5) to control (trt0).(XLSX)  Click here for additional data file

Genes (25): DDI2 ELOC MAP3K20 NAGLU PEX6 PHB1 POLH POP1 PRTN3 PSMC5 PTGER3 RELA RET RUNX1 RUNX2 SDF2 SIRT2 SMARCB1 STK17B STS SUPT4H1 SYPL1 TADA2A TWIST2 VIPR1
Column: pone.0123047.s004.xlsx-Table_S3_C5_BP_trt_5_-_trt_0-Unnamed_516
Caption: Romer Biological Process gene set analysis comparing 5 mg/kg morphine (trt5) to control (trt0).(XLSX)  Click here for additional data file

Genes (24): ELOA NAIP PEX7 PHF12 POLR2K POP4 PRUNE2 PSMG4 PTGER4 REN RIPK3 RTP3 RUNX3 SENP7 SIRT4 SMARCC1 STK3 STX2 SUPT5H SYT1 TADA3 UBB VTI1B ZNF443
Column: pone.0123047.s004.xlsx-Table_S3_C5_BP_trt_5_-_trt_0-Unnamed_517
Caption: Romer Biological Process gene set analysis comparing 5 mg/kg morphine (trt5) to control (trt0).(XLSX)  Click here for additional data file

Genes (24): NCKAP1 PGAP1 PHF21A POLR2L POU1F1 PSMG4 PTF1A PTGFR RGN RIPK4 RTP4 RXRA RYBP SEPHS1 SIRT5 SMARCC2 STK4 SUFU SYT5 TADA2A TAF1A TCF12 UBE2N WARS1
Column: pone.0123047.s004.xlsx-Table_S3_C5_BP_trt_5_-_trt_0-Unnamed_518
Caption: Romer Biological Process gene set analysis comparing 5 mg/kg morphine (trt5) to control (trt0).(XLSX)  Click here for additional data file

Genes (24): NUCLEOLIN PHF5A PI4KB POLR3C POU2AF1 PTEN PTGER3 PTGIR RGS1 RNF11 RYR1 S100A11 S1PR2 SERP1 SLA2 SMARCD1 SVIL SYCP3 TAAR5 TADA3 TAF1C TCF15 UBE2V1 ZEB1
Column: pone.0123047.s004.xlsx-Table_S3_C5_BP_trt_5_-_trt_0-Unnamed_519
Caption: Romer Biological Process gene set analysis comparing 5 mg/kg morphine (trt5) to control (trt0).(XLSX)  Click here for additional data file

Genes (23): NCOA4 PIAS4 PICALM POLR3G POU2F2 PTH PTMA RGS19 RNF139 RYR3 S1PR3 SCG2 SET SMAD2 SMARCD2 SYK TACR2 TAF1A TAF1L TAX1BP1 TCF19 UBN1 ZFP36L2
Column: pone.0123047.s004.xlsx-Table_S3_C5_BP_trt_5_-_trt_0-Unnamed_520
Caption: Romer Biological Process gene set analysis comparing 5 mg/kg morphine (trt5) to control (trt0).(XLSX)  Click here for additional data file

Genes (24): CAVIN1 NCOA6 PICK1 PIF1 POU2F1 POU2F3 PTH1R PTHLH RGS3 RNF14 SAA1 SCAMP1 SCIN SGK1 SMAD3 SMARCD3 TACSTD2 TAF1C TAF2 TBX3 TBXT TCF25 UBP1 ZMYND11
Column: pone.0123047.s004.xlsx-Table_S3_C5_BP_trt_5_-_trt_0-Unnamed_521
Caption: Romer Biological Process gene set analysis comparing 5 mg/kg morphine (trt5) to control (trt0).(XLSX)  Click here for additional data file

Genes (24): NDP PIGA PKD2 POU2F3 POU4F1 PTHLH PTK2B PTTG1 RGS4 RNF144B SAMD4A SCAMP2 SEMA4D SGK3 SMAD4 SMARCE1 TAF1L TAF5 TAGLN TAS1R1 TBX5 TCF3 UBTF ZPR1
Column: pone.0123047.s004.xlsx-Table_S3_C5_BP_trt_5_-_trt_0-Unnamed_522
Caption: Romer Biological Process gene set analysis comparing 5 mg/kg morphine (trt5) to control (trt0).(XLSX)  Click here for additional data file

Genes (22): CRIPTO NDUFS4 PIGY PKD2L1 POU4F1 POU4F2 PTK2 PTN PWP1 RHOA RNF217 SAP30BP SCAMP3 SERGEF SIK1 SMARCC2 SNAI2 TAF2 TAF5L TAS1R2 TCF4 UHRF1
Column: pone.0123047.s004.xlsx-Table_S3_C5_BP_trt_5_-_trt_0-Unnamed_523
Caption: Romer Biological Process gene set analysis comparing 5 mg/kg morphine (trt5) to control (trt0).(XLSX)  Click here for additional data file

Genes (23): NDUFV2 PITX2 PKDREJ POU4F2 POU5F1 PTK2B PTPRC PYCARD RHOB ROCK1 SART1 SCARB1 SERPINB2 SIK2 SMARCE1 SNF8 TAF5 TAF6L TAS1R3 TBR1 TCF7 TGFB1 UIMC1
Column: pone.0123047.s004.xlsx-Table_S3_C5_BP_trt_5_-_trt_0-Unnamed_524
Caption: Romer Biological Process gene set analysis comparing 5 mg/kg morphine (trt5) to control (trt0).(XLSX)  Click here for additional data file

Genes (23): NELL1 PLAGL1 PLIN3 POU5F1 POU6F2 PTN PYCARD PYDC1 RHOC ROCK2 SCAP SCARF1 SERPINB9 SIK3 SMURF1 SNW1 TAF5L TAF8 TAS2R14 TBX1 TCF7L2 TGFB2 UTF1
Column: pone.0123047.s004.xlsx-Table_S3_C5_BP_trt_5_-_trt_0-Unnamed_525
Caption: Romer Biological Process gene set analysis comparing 5 mg/kg morphine (trt5) to control (trt0).(XLSX)  Click here for additional data file

Genes (23): NEURL1 PLN PML POU6F2 PPAN PTPN6 PYDC1 RARB RHOD RPN1 SCG2 SCG5 SERPINE1 SIRT1 SNAI2 SNX6 TAF6L TAF9 TAS2R16 TBX3 TCFL5 TGFB3 VDR
Column: pone.0123047.s004.xlsx-Table_S3_C5_BP_trt_5_-_trt_0-Unnamed_526
Caption: Romer Biological Process gene set analysis comparing 5 mg/kg morphine (trt5) to control (trt0).(XLSX)  Click here for additional data file

Genes (21): NEUROD2 PLP2 POLH PPARA PTPRC RAC1 RB1 RHOG RPN2 SCIN SERPINF1 SIRT2 SNCA SOD2 TAF8 TARBP1 TAS2R3 TBX4 TEAD4 THY1 VEZF1
Column: pone.0123047.s004.xlsx-Table_S3_C5_BP_trt_5_-_trt_0-Unnamed_527
Caption: Romer Biological Process gene set analysis comparing 5 mg/kg morphine (trt5) to control (trt0).(XLSX)  Click here for additional data file

Genes (22): NEUROG1 POLR2K PPARA PPARD PTPRD RAD51 RBAK RHOH RPS6KA4 SCN10A SECTM1 SERTAD2 SIRT3 SNW1 SOX12 TAF9 TARBP2 TAS2R4 TBX5 TERF2 TIA1 VHL
Column: pone.0123047.s004.xlsx-Table_S3_C5_BP_trt_5_-_trt_0-Unnamed_528
Caption: Romer Biological Process gene set analysis comparing 5 mg/kg morphine (trt5) to control (trt0).(XLSX)  Click here for additional data file

Genes (22): MYO18A NEUROG3 POLR2L PPARD PPARG PTPRF RASGRP4 RBBP8 RICTOR RPS6KA5 SCN11A SERPINF1 SERTAD3 SIRT4 SNX6 SOX18 TARBP1 TARDBP TAS2R43 TBX6 TERF2IP VPS4B
Column: pone.0123047.s004.xlsx-Table_S3_C5_BP_trt_5_-_trt_0-Unnamed_529
Caption: Romer Biological Process gene set analysis comparing 5 mg/kg morphine (trt5) to control (trt0).(XLSX)  Click here for additional data file

Genes (22): NF1 POLR3C PPARGC1A PPBP PTPRG RBFOX2 RBM14 RINT1 SAE1 SCN1B SERTAD1 SESN1 SIRT5 SOCS1 SOX21 TARBP2 TAS2R5 TBP TCF12 TFAM TIAL1 VPS72
Column: pone.0123047.s004.xlsx-Table_S3_C5_BP_trt_5_-_trt_0-Unnamed_530
Caption: Romer Biological Process gene set analysis comparing 5 mg/kg morphine (trt5) to control (trt0).(XLSX)  Click here for additional data file

Genes (21): NF2 POLR3G PPARGC1B PPIH PTPRJ RBM14 REG1A RIPK1 SBF1 SCN2A SET SFN SIRT6 SOCS2 SOX30 TARDBP TBX10 TCF15 TFAP2A TLR2 WWP1
Column: pone.0123047.s004.xlsx-Table_S3_C5_BP_trt_5_-_trt_0-Unnamed_531
Caption: Romer Biological Process gene set analysis comparing 5 mg/kg morphine (trt5) to control (trt0).(XLSX)  Click here for additional data file

Genes (22): NFAM1 POU2F1 PPIE PPP1R10 PTPRT RBPJ REL RIPK2 SCG5 SCN2B SFRP1 SFTPD SLC35A1 SOCS3 SP1 TBC1D8 TBP TBX19 TCF21 TFAP2B TMX1 XRCC6
Column: pone.0123047.s004.xlsx-Table_S3_C5_BP_trt_5_-_trt_0-Unnamed_532
Caption: Romer Biological Process gene set analysis comparing 5 mg/kg morphine (trt5) to control (trt0).(XLSX)  Click here for additional data file

Genes (22): NHEJ1 POU2F3 PPIG PPT1 PTPA PTPRU RELA ROCK1 SCN4A SDF2 SFTPD SHISA5 SMG1 SOCS5 SP100 TBL1X TBX10 TBX2 TCOF1 TFAP2C TNF YAF2
Column: pone.0123047.s004.xlsx-Table_S3_C5_BP_trt_5_-_trt_0-Unnamed_533
Caption: Romer Biological Process gene set analysis comparing 5 mg/kg morphine (trt5) to control (trt0).(XLSX)  Click here for additional data file

Genes (23): CRIPTO NHLH1 POU4F1 PPP1R8 PPY PQBP1 PXN REST RGMB ROPN1B SCN4B SENP7 SH3GLB1 SIRPG SMURF1 SOD1 SP2 TBX19 TBX21 TECTA TFAP4 TNFAIP8 YWHAH
Column: pone.0123047.s004.xlsx-Table_S3_C5_BP_trt_5_-_trt_0-Unnamed_534
Caption: Romer Biological Process gene set analysis comparing 5 mg/kg morphine (trt5) to control (trt0).(XLSX)  Click here for additional data file

Genes (23): NHLH2 POU4F2 PQBP1 PRAF2 PRDM1 PYCARD RFX3 RHOA RPL17 SCN5A SEPHS1 SHH SIVA1 SNRK SON SP3 TBX2 TBX22 TEAD4 TFCP2 TGFB2 TNFRSF10D YY1
Column: pone.0123047.s004.xlsx-Table_S3_C5_BP_trt_5_-_trt_0-Unnamed_535
Caption: Romer Biological Process gene set analysis comparing 5 mg/kg morphine (trt5) to control (trt0).(XLSX)  Click here for additional data file

Genes (23): NINJ1 POU5F1 PRDM1 PRDX3 PRKCI PYDC1 RGMB RHOB RPS6KA2 SCN7A SERP1 SIGIRR SLAMF1 SOCS1 SOST SP4 TBX21 TBX3 TFAP2A TFDP1 TGFBI TNFRSF18 ZBTB16
Column: pone.0123047.s004.xlsx-Table_S3_C5_BP_trt_5_-_trt_0-Unnamed_536
Caption: Romer Biological Process gene set analysis comparing 5 mg/kg morphine (trt5) to control (trt0).(XLSX)  Click here for additional data file

Genes (22): NINJ2 POU6F2 PRDM4 PREB PSAP PYY RHOC RIPPLY1 RPS6KA4 SCN9A SET SIN3A SLC20A1 SPEG SPI1 SPRR1A TBX22 TBX5 TGFB1 TIMM10 TNFRSF25 ZBTB32
Column: pone.0123047.s004.xlsx-Table_S3_C5_BP_trt_5_-_trt_0-Unnamed_537
Caption: Romer Biological Process gene set analysis comparing 5 mg/kg morphine (trt5) to control (trt0).(XLSX)  Click here for additional data file

Genes (23): NKX2-2 PPARA PREB PRG3 PTGDS QRFP RHOG RNF14 RPS6KA5 SCNN1A SGK1 SIRPG SLC35B2 SPHK1 SPIB SPRR1B TBX3 TCEAL1 TGFB2 TGFBR1 TIMM13 TNFRSF6B ZBTB38
Column: pone.0123047.s004.xlsx-Table_S3_C5_BP_trt_5_-_trt_0-Unnamed_538
Caption: Romer Biological Process gene set analysis comparing 5 mg/kg morphine (trt5) to control (trt0).(XLSX)  Click here for additional data file

Genes (23): ELOC NKX2-6 PPARD PRIM1 PRKAR1A PTTG1IP QRFPR RIPK1 RNF4 RRAD SCNN1D SGK3 SIRT1 SLC44A2 SPI1 SPN SRP72 TBX5 TGFB3 TGFBRAP1 TIMM8B TNFRSF8 ZEB1
Column: pone.0123047.s004.xlsx-Table_S3_C5_BP_trt_5_-_trt_0-Unnamed_539
Caption: Romer Biological Process gene set analysis comparing 5 mg/kg morphine (trt5) to control (trt0).(XLSX)  Click here for additional data file

Genes (23): ELOB NKX6-1 PPARG PRIM2 PRKCG PYCARD RAMP1 RIPK2 RNPS1 RRAGC SCNN1G SIK1 SIRT2 SLIT2 SPN SQSTM1 SRPK1 TCEAL1 TGIF1 TGM3 TIMM9 TNFRSF9 ZFHX3
Column: pone.0123047.s004.xlsx-Table_S3_C5_BP_trt_5_-_trt_0-Unnamed_540
Caption: Romer Biological Process gene set analysis comparing 5 mg/kg morphine (trt5) to control (trt0).(XLSX)  Click here for additional data file

Genes (23): ELOA ELOC NLGN1 PPARGC1A PRKAR1A PRKCQ PYDC1 RAPGEF1 RIPK3 RORB RRAS SCRN1 SIK2 SIRT4 SMAD2 SRCAP SRPK2 SRSF10 TGM5 THRAP3 TMOD4 TNFSF10 ZBTB14
Column: pone.0123047.s004.xlsx-Table_S3_C5_BP_trt_5_-_trt_0-Unnamed_541
Caption: Romer Biological Process gene set analysis comparing 5 mg/kg morphine (trt5) to control (trt0).(XLSX)  Click here for additional data file

Genes (23): ELOA2 ELOB NME2 PPARGC1B PRPF18 PRPF6 RAB13 RAPGEF4 RNF7 RPL6 RREB1 SEC22A SIK3 SIRT5 SMAD3 SREBF1 SRSF12 SSH1 THY1 TIAL1 TNFSF12 TNNC1 ZFPM2
Column: pone.0123047.s004.xlsx-Table_S3_C5_BP_trt_5_-_trt_0-Unnamed_542
Caption: Romer Biological Process gene set analysis comparing 5 mg/kg morphine (trt5) to control (trt0).(XLSX)  Click here for additional data file

Genes (23): ELOA NMUR2 PPIE PRPF3 PSEN1 RAB14 RAPGEFL1 ROBO1 RPS6KA4 RTKN SEC22B SIRT1 SLA2 SMARCA1 SREBF2 SSH2 SST TCERG1 TIE1 TIMELESS TNFSF14 TNNC2 ZHX1
Column: pone.0123047.s004.xlsx-Table_S3_C5_BP_trt_5_-_trt_0-Unnamed_543
Caption: Romer Biological Process gene set analysis comparing 5 mg/kg morphine (trt5) to control (trt0).(XLSX)  Click here for additional data file

Genes (23): ELOA2 NNAT PRPF31 PSMG4 PTPA RAB1A RASD1 ROBO2 RPS6KA5 RUNDC3A SEC22C SIRT2 SMAD2 SMARCC1 SSTR1 ST3GAL6 STAT2 TCF12 TINAG TIPIN TNFSF15 TNNT1 ZHX2
Column: pone.0123047.s004.xlsx-Table_S3_C5_BP_trt_5_-_trt_0-Unnamed_544
Caption: Romer Biological Process gene set analysis comparing 5 mg/kg morphine (trt5) to control (trt0).(XLSX)  Click here for additional data file

Genes (22): NOG PQBP1 PRP4K PTF1A RAB22A RELA RORB RREB1 S1PR2 SEC23A SIRT3 SMAD3 SMARCC2 SSTR2 ST8SIA2 STAT3 TCERG1 TCF15 TLE1 TNFSF18 TNNT2 ZHX3
Column: pone.0123047.s004.xlsx-Table_S3_C5_BP_trt_5_-_trt_0-Unnamed_545
Caption: Romer Biological Process gene set analysis comparing 5 mg/kg morphine (trt5) to control (trt0).(XLSX)  Click here for additional data file

Genes (23): NOTCH1 PRDM1 PRPF6 PYCARD RAB26 REPS2 RPL17 RRN3 S1PR4 SEC23B SIRT4 SMAD4 SMARCD1 SSTR3 ST8SIA3 STK36 TCF12 TCF19 TLE2 TLK1 TNFSF8 TPM1 ZMIZ2
Column: pone.0123047.s004.xlsx-Table_S3_C5_BP_trt_5_-_trt_0-Unnamed_546
Caption: Romer Biological Process gene set analysis comparing 5 mg/kg morphine (trt5) to control (trt0).(XLSX)  Click here for additional data file

Genes (23): NOTCH2 PRDX3 PRPF8 PYDC1 RAB2A RGMB RPS19 RSF1 SCAP SEC23IP SIRT5 SMARCC2 SMARCD3 SSTR4 ST8SIA4 SUB1 TCF15 TCF25 TLE3 TLK2 TNFSF9 TRDN ZMYND11
Column: pone.0123047.s004.xlsx-Table_S3_C5_BP_trt_5_-_trt_0-Unnamed_547
Caption: Romer Biological Process gene set analysis comparing 5 mg/kg morphine (trt5) to control (trt0).(XLSX)  Click here for additional data file

Genes (23): NOTCH4 PREB PSMC5 RAB35 RAD17 RGR RPS3A RUNX1 SCG2 SEC24B SIRT6 SMARCE1 SMNDC1 SSTR5 STAT1 SUDS3 TCF19 TCF3 TLL1 TMF1 TNP1 TRPC3 ZNF136
Column: pone.0123047.s004.xlsx-Table_S3_C5_BP_trt_5_-_trt_0-Unnamed_548
Caption: Romer Biological Process gene set analysis comparing 5 mg/kg morphine (trt5) to control (trt0).(XLSX)  Click here for additional data file

Genes (23): DCSTAMP NPAS1 PRG3 PTBP1 RAB3A RAD50 RGS1 RRAGA RUNX2 SEC62 SECTM1 SLC35A1 SMURF1 SOCS5 STAT3 STK10 SUFU TCF25 TCF4 TNF TOP2A TRPV2 ZNF143
Column: pone.0123047.s004.xlsx-Table_S3_C5_BP_trt_5_-_trt_0-Unnamed_549
Caption: Romer Biological Process gene set analysis comparing 5 mg/kg morphine (trt5) to control (trt0).(XLSX)  Click here for additional data file

Genes (23): NPAS2 PRKAR1A PTF1A RAB3GAP2 RAD51 RGS11 RSF1 RUNX3 SEC63 SELENOS SMG1 SNAI2 SORBS3 STIM2 STK11 SUMO1 TCF3 TCF7 TMEM176B TNFRSF1A TP53 TTN ZNF146
Column: pone.0123047.s004.xlsx-Table_S3_C5_BP_trt_5_-_trt_0-Unnamed_550
Caption: Romer Biological Process gene set analysis comparing 5 mg/kg morphine (trt5) to control (trt0).(XLSX)  Click here for additional data file

Genes (23): NPHP3 PRKCG PTGER3 RAB5A RAD9A RGS12 RUNX1 RUVBL1 SELENOS SFN SMURF1 SNCA SP1 STK11 STK16 SUPT3H TCF4 TCF7L2 TNFRSF11B TNFSF13 TP53AIP1 TULP1 ZNF148
Column: pone.0123047.s004.xlsx-Table_S3_C5_BP_trt_5_-_trt_0-Unnamed_551
Caption: Romer Biological Process gene set analysis comparing 5 mg/kg morphine (trt5) to control (trt0).(XLSX)  Click here for additional data file

Genes (22): CAVIN1 NPPB PRKCQ RAB7A RARB RGS14 RUNX3 RXRA SGK2 SNRK SNW1 SPACA3 STK17A SUDS3 SUPT4H1 TCF7 TCFL5 TNFSF12 TNP1 TP53BP2 TULP2 ZNF157
Column: pone.0123047.s004.xlsx-Table_S3_C5_BP_trt_5_-_trt_0-Unnamed_552
Caption: Romer Biological Process gene set analysis comparing 5 mg/kg morphine (trt5) to control (trt0).(XLSX)  Click here for additional data file

Genes (23): NPR1 PRPF6 PTTG1 RABEP1 RASA1 RGS16 RXRA RYBP SERINC1 SGSM3 SNX6 SOCS1 SPDYA STK17B SUMO1 SUPT5H TCF7L2 TEAD4 TNNI3 TP53 TP63 TYR ZNF174
Column: pone.0123047.s004.xlsx-Table_S3_C5_BP_trt_5_-_trt_0-Unnamed_553
Caption: Romer Biological Process gene set analysis comparing 5 mg/kg morphine (trt5) to control (trt0).(XLSX)  Click here for additional data file

Genes (23): NPR3 PSEN1 RABEPK RARB RB1 RGS19 S1PR2 SAP18 SFTPD SH2B2 SOCS1 SPHK1 SPRR1A SUPT4H1 TADA3 TCFL5 TFAM TP63 TP73 TPD52 UBB WHR1 ZNF177
Column: pone.0123047.s004.xlsx-Table_S3_C5_BP_trt_5_-_trt_0-Unnamed_554
Caption: Romer Biological Process gene set analysis comparing 5 mg/kg morphine (trt5) to control (trt0).(XLSX)  Click here for additional data file

Genes (23): NPTN PSMG4 RAC1 RARS1 RBAK RGS2 S1PR3 SCAP SGK1 SH2D3A SOCS2 SPI1 SPRR1B STK3 SUPT5H TAF1L TEAD4 TFAP2A TP73 TPD52L1 TRAPPC2 UBR3 ZNF189
Column: pone.0123047.s004.xlsx-Table_S3_C5_BP_trt_5_-_trt_0-Unnamed_555
Caption: Romer Biological Process gene set analysis comparing 5 mg/kg morphine (trt5) to control (trt0).(XLSX)  Click here for additional data file

Genes (23): NPTX1 PTF1A RAE1 RB1 RBBP8 RGS20 SAA1 SCRT1 SH2D3C SH3BP4 SOCS3 SPN SRP72 STK36 TAF6L TAOK3 TFAM TFAP2B TPT1 TRAK1 TRIM15 UNC119 ZNF202
Column: pone.0123047.s004.xlsx-Table_S3_C5_BP_trt_5_-_trt_0-Unnamed_556
Caption: Romer Biological Process gene set analysis comparing 5 mg/kg morphine (trt5) to control (trt0).(XLSX)  Click here for additional data file

Genes (23): NR0B1 PYCARD RALBP1 RBAK RBFOX2 RGS3 SAMD4A SH3BP5 SHOX SLC11A2 SOCS5 SQSTM1 SRPK1 STK38 TAF8 TAX1BP1 TFAP2A TFAP2C TRADD TRAPPC2 TRPS1 UNC13B ZBTB18
Column: pone.0123047.s004.xlsx-Table_S3_C5_BP_trt_5_-_trt_0-Unnamed_557
Caption: Romer Biological Process gene set analysis comparing 5 mg/kg morphine (trt5) to control (trt0).(XLSX)  Click here for additional data file

Paper: PMC4386824 (part 33 of 41)
